Paper: PMC10544337
Source: Rummagene, which extracts columns of genes from supplementary tables. Genes are given as human symbols even where the study used another organism, and not in the table's order.

Column: Table1.DOCX-0-Region; Table1.DOCX-1-Region; Table1.DOCX-2-Region
Caption: Click here for additional data file
Genes (14): MT-CO2 MT-ND1 MT-CYB MT-ATP6 MT-ND6 MT-CO1 MT-ND4L NR4A2 MT-ND3 MT-ND5 MT-CO3 MT-ND4 MT-ATP8 MT-ND2

Column: Table1.DOCX-3-Region
Caption: Click here for additional data file
Genes (13): MT-ND5 MT-ATP6 MT-ATP8 MT-CO2 MT-CO1 MT-ND3 MT-ND4 MT-ND6 MT-ND4L MT-ND1 MT-ND2 MT-CO3 MT-CYB
